Source: Rummagene, which extracts columns of genes from supplementary tables. Genes are given as human symbols even where the study used another organism, and not in the table's order.

Genes (20): ATRX, MKI67, PDE4DIP, KMT2D, SETD2, SPEN, ATR, APC, PTPN13, RNF213, ERBB2, EP300, TP53, KMT2B, ANKRD11, KNL1, BRCA2, ATM, FAT1, ZFHX3
Column: 41598_2021_Article_83662.nxml--Gene
Caption: identified 33 maintained missense mutations whose mutational locus was catalogued in COSMIC, including TP53, KMT**2**  Missense mutations present in original patient tumor, preserved in CoCaB 1 PDX and organoid, and catalogued in COSMICTP53R110PKMT2DP813LEP300ATMFAT1R1064GQ2933PV3334AS3554AD4218GERBB2PDE4DIPR1504QR2291QBRCA2MKI67E1403VI2101TD2751NRNF213ATRSETD2SPENN1856SANKRD11APCATRXKMT2BZFHX3KNL1PTPN13

Genes (895): ETV4, MEX3D, CAPN6, ATP2B4, ANKRD34A, PDLIM1, ASAP3, HOXA2, JDP2, SLC1A3, FOXB1, PON2, ADAM12, FAM107B, TLCD1, TGFBI, RPP25, LMOD1, PIP4P2, HLA-C, CD40, STARD13, TSHZ1, TULP4, PMAIP1, FSTL4, ALPP, FCSK, DHRS9, ADAMTSL2, STMN3, SLC67A1, ST8SIA4, LCA5, KCNQ5, CRYZ, PCDHGB6, DUSP9, ERVH48-1, PLXDC2, MAGEH1, GJA1, KRT14, WDR17, LAMC1, SMAD7, PTGR3, DPP4, HOXD13, FBXL16, CLCF1, DES, RNF19B, TPM1, TBC1D8B, FGGY, ARHGEF16, MROH6, IGFBP5, DGKA, RHEBL1, EPHB2, TNS1, NNMT, BAHCC1, SRD5A3, CD109, HTR1D, P2RY6, BMP2, LRRK1, SERPINB13, B3GNT9, HERC5, SEPTIN8, TRPV3, PBXIP1, DGKD, INPP4B, PON3, BTN3A2, LGALS3BP, APH1B, SLC16A3, LRRK2, GPC1, NOTUM, HOXA1, RGS4, PSMB10, RASSF9, ENTPD8, ADAMTS15, HOXA9, WNT3, KDR, SH2D3A, CLDN16, DCAF8L2, VASN, ADORA2B, CASD1, OSBPL7, UACA, SPN, MXRA7, ABCB6, UBXN10, HOXC6, MCHR2, RAB32, PITPNM2, TMEM229B, ZNF827, IFI16, WWOX, PSD4, HSPB1, PINK1, BCL7A, PDXK, C6orf132, IL18, TSC22D2, PLK3, CELSR1, GBP1, GLB1L2, FKBP11, APCDD1, PIEZO1, GIMAP2, CYBRD1, ACTA2, NEURL3, CCDC50, PTK7, TINAGL1, ITPKC, FGL2, CMIP, EOMES, HOXA10, ADAMTS14, RPS6KA2, PCDHGB3, ALPK3, PSMB9, AICDA, DDN, LOC728743, TXK, SYT12, BLACAT1, TMC4, SKAP1, CFAP20DC, STN1, HIP1, TRPM6, THEM4, SERPINB5, ALS2CL, LRRC34, RBP2, KIF26A, ARRDC4, TAPBPL, LTBP2, SOX9, ASB4, ACSS1, RHO, NXN, LIMK2, LMTK1, TUBB3, KCNH7, C8G, RBPMS, KIT, KIFAP3, KDM6A, CIBAR1, RASD1, THBS1, KCNJ5, BTN3A1, HCK, NOVA1, SVIP, JAG2, RNPEPL1, PITPNC1, DRAM1, APOL1, NOTCH1, FGFBP2, CYFIP2, RGS5, TLDC2, PDZRN3, PSD, EML4, DRC11, S100A13, CHPF, CAPN11, WHRN, LDB3, PTPRE, SLCO3A1, FAT1, HECW2, OLFML3, BTG2, TNFSF10, YES1, GPSM1, FOXI1, SLC25A29, SPTLC2, GATA2, COX20, SP9, ERAP2, MYOM2, ANK3, GRN, PREX1, RUNDC3B, PCDHA11, SLC38A10, COL12A1, PIWIL1, UBE2L6, FABP3, SREBF1, PTGES, HOXC9, ALDH1A1, COL14A1, SYNC, SDC4, BLVRB, DYNC2H1, NHLRC1, SYTL1, SCARA3, SLC6A16, BAHD1, NR5A1, EDN1, MIOS, PIK3IP1, IFI44, BMP1, ADGRG1, WNT10A, IKZF1, PBX3, PRRT1, NOXA1, UNC5A, GATA3, SLC39A14, BACE2, TNK1, ETV7, JAM3, RTL1, DDAH1, ADA, ID1, PARP3, LDHD, WSCD1, MUC16, HPCAL4, MFSD2A, SOCS6, ZNF385A, BCL11B, PDE8A, CLMN, KIF15, DNMT3A, TNFRSF14, HCAR3, RERGL, BLCAP, NUAK2, ZMAT3, AVPI1, MXRA5, SPARC, P2RX6, CKS2, STOX2, ADRA2C, WDR72, HMCN1, PAM, TRANK1, OLFML2A, PIK3C2G, CERS1, ATP8A1, PALLD, ASTN2, KCNJ3, ABCA4, RXRA, MCAM, ADGRA2, EFHB, PTN, NECAB1, NLRP3, ZNF775, TAP1, FGFR2, SPRY4, CRABP1, MYPN, PLEKHA5, MATCAP1, LRRIQ1, FAM171A1, IL2RB, EML1, C8orf88, CSRNP1, NYAP1, NOD1, SLC7A4, ELF4, CLMB, MYO10, NUMBL, BNIP3, SLC46A3, HOXC10, IL1R1, RIN3, EFR3B, STING1, IL17RE, MITF, TAP2, PRPH, RASGRF1, PLXNA2, PDZK1, PADI3, P2RY2, ANXA2R, RGS1, TFPI2, PRAG1, CASP1, PFKFB4, LRP4, LGALS7, PCDHGB2, SP140L, BARX1, CNTNAP3, GOLGA4, KIF21A, BMERB1, RGS2, TEC, MRC2, DSC2, MEGF6, TMEM204, CAPG, NOG, DOK7, LAMB3, COL5A1, AAK1, CLIC4, PTH1R, DDHD2, TPD52, PPFIA4, FOXC1, ART4, SLC35F5, CCDC88C, RASSF3, PTPN6, CD82, SINHCAF, KLF7, PTGDS, CDH12, LBH, HOXD11, LOXL1, SLC8B1, NKD1, KRT7, CLIC3, SH3TC2, KRT19, L3MBTL4, SMIM24, LCP1, SEC14L4, GABRP, PATL2, ADGRL3, CD38, PHLDB2, PCDHA10, SLC2A13, CUBN, TEAD2, EDARADD, ANKRD23, ZBED2, SEH1L, KLHDC7B, CLCNKA, PRICKLE4, TYMP, GRHL3, SHANK2, PLXND1, USP43, PHOSPHO1, ABTB2, CSPG4, HSPG2, AK4, FOXC2, BDNF, TNFRSF8, ARSJ, ABCB1, CYBA, SLC22A15, UTS2B, ERG, GPT, GNG2, HOXD9, SERTM2, GDF6, CTSD, TMEM26, IFI44L, STK10, HOXA4, MGARP, AGPAT2, CLDN7, GAA, LGALS7B, TKT, PTPRJ, TUBB2B, KRT4, CDH19, ABCA1, C8orf58, KLB, RAB3IL1, GJB5, LAMP3, NLRP1, TRIP6, KIAA1217, HOXA7, CPS1, ABCD2, KRT5, CHD3, CHKA, MSLN, ZNF232, NR4A3, PLEKHG4B, SOX21, MAN2B2, FILIP1L, DAPK2, CAMK1, RASGRP3, HLA-G, GALNT12, BBLN, SIK1, MYCN, PDLIM4, FREM2, MTSS1, HIC2, LRP1, HOXB13, PSMB8, CSPG5, DSC3, DUOX1, SIPA1L3, IGFL2, MATN3, TTC22, SEMA4C, SEMA5A, TUBB2A, DHRS3, SLC6A12, HOXA3, CCR5, SEMA3B, CDR2L, LRCH4, MVD, SERINC5, IL15RA, CXCR4, WLS, JUP, DSG2, SQLE, FLT3LG, PEG3, ZDHHC1, PDGFRL, TNRC6C, CAMK4, CCDC40, SLC12A7, RTP4, PSME2, PCDHGA4, MTUS1, TSLIG3C, INKA1, KRT13, TRIM22, IQSEC3, FADS3, ATP6V0E2, TXNIP, OBSCN, TBC1D32, XKR9, BTBD19, NANOS1, KIFC2, ZNF423, DYNLT3, LAMA5, CA9, OSTN, ELAPOR2, AGFG2, CLCNKB, GNG11, GCNT1, GNL3, PLAAT2, ZNF717, PRUNE2, LOXL2, DSG3, HSPB3, DCX, LIN28B, PLXNA1, GOLIM4, PRXL2B, MBNL2, HLA-F, CD9, RAB23, DUSP6, NLRC5, LRP5, LDHA, PLTP, TOM1L2, ISOC1, GRID1, AKAP6, SLC52A1, LUZP2, LACC1, FRMD4B, WARS1, MANBA, BIRC7, FBN3, SUSD2, TRIQK, BCL2L11, NOL3, LYRM1, SALL4, ADRA1B, DCSTAMP, WNT2, BMPER, FAM178B, IDUA, NRIP3, MYL12A, LHFPL6, REPIN1, TFR2, INHBA, FAM3C, DYSF, PKIA, GLDN, RNASEL, PRKAA2, CKB, MAP6, FAM174B, LARGE2, TERT, ANKRD29, IRF1, MYRF, PHYHIP, IGSF11, PADI1, KLF5, KCNS1, IGSF3, PHLDA2, KCNK5, SIRPA, PTGER2, CKM, FTH1, FXYD4, TLR3, TGFB3, FAM241A, SELENOP, FGF18, LCNL1, BTBD6, RNF144B, TNS2, EFHD2, AP1AR, BARX2, TRIM29, PLAAT5, GBP4, FGFR3, UBA7, CREB3L2, COPZ2, GGT5, A4GALT, WWC3, IDNK, ANXA8L1, GPR173, IGSF9B, SFXN5, ATP6V1B1, ELF3, TP73, ACE, TOR3A, RAC2, CORO1A, KREMEN1, ANK2, ELMO3, MELTF, CDH3, NFIX, ST3GAL1, ACSS3, GBP3, EEF1A2, CTSZ, AXL, MPRIP, AMOT, KIF9, RIPK3, ENO2, PLEKHO2, KRT17, IL1RAPL1, SMARCD3, NMB, MAP10, GBE1, CDK18, NOX5, PRRX1, FMNL1, IL17RC, SLK, TBC1D2, HS3ST3A1, TANC2, SH3BP1, LCK, SYT17, CTSH, GNB2, XKR5, PARP14, APOL3, LIF, TLN2, IKZF2, PACSIN3, FAAH, CTSC, APOBEC3F, NMT2, DDR1, NYNRIN, APOBEC3D, KYNU, PCNX2, MRTFA, MGST1, HTR1F, SRRM3, AQP6, SMIM10, DUSP23, VIT, SCPEP1, ITGB4, FPR3, CLTB, SLC37A1, KLHL1, SPOCK1, SEMA4B, EPB41L4A, LGALS9, GALNS, MVP, VSIR, ELFN1, THAP7, RBP7, ADAMTS19, CHPF2, LOXL3, PTPRB, OGFRL1, DPH3, WNT7A, TEAD3, BTBD16, UGT3A2, STON2, IL1RAP, FOXL1, RCN3, CHGB, CACHD1, DMTN, CLDN1, GRIN2A, PEAR1, DEPP1, EPAS1, LDOC1, CCND2, KRT15, RHPN2, PYCARD, ERAP1, SLC22A5, ABO, TCEA3, ANKDD1A, PRKCZ, RARG, EFEMP1, IL17RD, APOBEC3G, BTN3A3, SERPINB12, FOXO3, GRIN2D, TMEM64, LONRF3, LPIN2, S100A16, SKAP2, SYNGR1, MEI4, AKR1B1, LTBP4, FGD6, TMEM213, PI15, NECTIN1, ADAMTS10, ALDH3A1, ABCB8, ESF1, SLC7A2, OTUB2, COXFA4L3, SLIT3, MGAT3, MOSPD3, MOSPD1, NFASC, SPOCK2, CENPE, DAGLA, ADM, TSTD1, ANXA8, PSAT1, HOXD10, PLAAT4, ANKRD37, CYP4F12, VAT1L, PLEKHM1, CMTM8, SLC35F2, JOSD2, HLA-B, ABHD4, TMEM196, PLEKHA2, CD34, MAP2, CARD11, PTPRZ1, REEP2, PIK3C2B, CCRL2, SLC2A10, TOX2, SPAG1, SAMD9L, CCDC85A, NIPAL3, KRT9, SYT8, SV2A, CPT1A, CNKSR1, TMEM52B, AKAP19, PKDCC, GALNT6, MEIS1, KCNN1, IGFBP3, TRIML2, MYBPH, IFI30, SEC16B, ZHX2, SORL1, SOCS2, NTS, CSTF2T, PCOLCE, VWA7, MAGEA4, SPEG, SP110, HOXC11, PLD3, HOXA5, PHLDA3, MYORG, LGMN, PLXNC1, PPP1R13B, KIAA0040, LYSMD2, VPS9D1, DISP2, ARHGAP12, HCAR1, ASZ1
Column: 41598_2021_83662_MOESM3_ESM.xlsx-Sheet1-Table_S2_Late_vs_early_organoids
Caption: suggesting a more stem-like expression profile in late passages (Fig. 4C top panel, Table **S2**)  Supplementary Information 3

Genes (1626): DEPDC1B, GOLGA8A, ARHGEF40, FAM169A, SCARF2, ITGBL1, RBP2, ANXA8, LONRF1, P4HA1, ANPEP, PSAT1, AEBP1, CD244, MAPK15, SYNGAP1, ANKDD1A, HES6, TSPAN2, GREM2, BLM, ABO, EGF, CNOT12, KANTR, DHCR24, NLGN2, CLMN, TTLL3, KIAA1217, OTOGL, CARMIL2, MYH2, FXYD1, ARHGAP40, GSN, COL6A1, SOST, SPON1, COL15A1, SH3PXD2A, NOD2, NOS2, FHL2, DAPL1, NFIX, ZNF750, FGB, CFAP144, WHRN, SDC2, SLC48A1, STARD9, IVNS1ABP, PEAR1, UNG, FADS2, TMEM154, DLD, QPCT, HOPX, C11orf87, MYO1E, SFMBT1, TNNT3, SIDT2, LSS, B4GALT5, IL17B, COL1A2, ITGA11, EOMES, FAM107B, MYO5A, LY6H, ELMO3, NRG1, ATP1A2, ITM2A, EFEMP2, ADGRL1, ABCG1, CDC42SE1, FBLN2, TMC5, ZFP36L1, PPIL1, HAS3, ARPC1B, SCN1B, GPR37L1, FGF12, HMGB1, ITGAM, MYH4, UACA, ENKUR, ISM2, HSF4, LRRC66, F2RL1, ATP5F1A, BRSK1, RFX2, CIART, LPIN1, CSPG4, CDSN, PDE4D, EXTL1, LYPD6, MYL3, GRHL1, NHS, PINK1, SOHLH1, PHOSPHO1, ALPK2, TSPAN7, TIMELESS, ASB2, LAMB3, LACC1, PBXIP1, ARMH1, ADAMTS15, MGAT3, LDB3, CFAP300, CALD1, CCDC138, CD70, ABHD12B, PERM1, COPE, JAG1, ATN1, CA9, WNT5A, PLXNB3, CFTR, FSTL1, ACTN2, TM7SF2, DCN, BICDL2, TMEM38B, LAD1, NOVA2, FAT3, TMEM255A, CLCN4, MYO1B, NRARP, GDAP1, ELL2, VCAN, PSG8, SDK1, ANKRD37, CTNNAL1, FIBIN, TRAF5, DUSP1, PALLD, KLF9, DDX60L, LMNTD2, LGR5, PNMA3, KLF10, CLK2, ADRA1B, MSC, CCN1, PDZK1, SEMA3D, GPM6B, DPP3, FGD4, DPP10, FABP7, ZNF827, PCYT2, C5orf46, LRRC37A3, ADD3, KLHL31, ANKRD22, CAMK1D, RIMS1, OPA3, MAGEB3, PLA2R1, WWC3, CPXM1, JAM3, RFWD3, PPM1J, DMD, BNIP3, TSPOAP1, FOXJ1, ZNF577, PTGDS, FXYD4, ABLIM1, NRBP2, ARHGAP22, CRYM, PCDH9, RSRP1, IL11, LIPE, HEY1, SBSN, ANGPTL2, ARHGAP33, CCNG2, MYH6, PABPC4L, POTEM, STRADB, GCHFR, FBXO32, TMEM158, AGRN, FIGNL2, KCNK5, LDLRAD4, SLC38A1, PCSK1, C3, TUBB2B, WDR1, COL11A2, GPNMB, SGK2, IGFN1, NANOS1, EXT1, VSIG10L, PKP1, LIX1, COL27A1, HOXD9, CX3CL1, RSPO4, C2orf66, CACNG6, FMO3, SFRP2, ZNF83, GPRIN2, TDRD6, SPARCL1, GAS6, MMP14, PUF60, IVL, GRAMD2B, BRI3BP, NPEPPS, CXCL14, LMO3, LGR4, IRF6, STRC, CCNB1, DDX39A, XAF1, OLR1, KLHDC7B, DUOXA1, PNPLA2, NXPH3, DBF4, PLEKHA8, RASEF, HLA-F, LTBP2, PLXDC1, ANO7, KDM6B, CYC1, CXCR4, CCR1, PI3, PGM2L1, TRIM7, ADGRB2, RUNX3, NREP, GJB6, KPNA2, IMMT, UAP1L1, LMNB1, GRIN2A, L1CAM, CADM1, KHSRP, DGAT2, TNFAIP2, KCNS1, SLC2A1, COXFA4L2, BARX2, CTSF, MTMR11, JDP2, ACSL4, FBXL2, SLC1A5, PRR15, SIRPB2, COL23A1, FOS, PODNL1, CYYR1, APCDD1, TUBA4A, BTNL9, ATG16L2, BLTP2, HAS1, CFAP96, ECH1, GPRC5B, GNPNAT1, MAGEA6, HTT, TAC1, PCDHB11, ADGRA2, MDH2, NOTCH3, MICB, SORL1, EBF1, ANKRD28, ZMIZ2, UNC5A, COL1A1, FGD6, CALB2, PRKAR2A, RCN3, CLIP3, PAPSS2, KDM7A, NTS, PCDHGB6, CHRNA6, SERPINA3, ACAT1, CILP, DUOX1, TOMM40, RASGEF1A, BLACAT1, ZDHHC8, TRIM9, MCCC2, SEMA4A, COL4A2, SHOC1, EBF3, CACNA1G, FBXO44, TRIB2, AIM2, MCM2, RABGAP1L, CTSK, RAB6D, FOXP1, FLRT2, PRND, IL4I1, KRT18, PLOD3, RGS1, AUTS2, GPR15LG, BASP1, MCM4, ADGRF4, DUOX2, DHCR7, CYP4F12, PSG7, MAT1A, NEB, CLSPN, GPC4, SLC14A1, HLA-B, STAT5A, RANBP3L, BLNK, THBS1, REEP2, SMAD9, MCM6, GBP1, BCL6, AMBN, NUAK1, AKR1C2, IDI1, B4GALNT3, ARHGEF4, DEPP1, TNFRSF19, SCN9A, VEGFA, CELF2, COL8A1, LRRC32, MAMDC2, ABT1, RASL11B, CCNL2, CBLN3, LOC728392, COMP, FAM193B, ATP5F1B, FAM178B, ACTA1, ZNF703, ENPP1, WWTR1, LUM, HMCES, BUB1, PLTP, SERPING1, HDAC5, COX8A, HCAR2, SLC25A5, ADAMTSL1, HAND1, ACTC1, OMD, ADGRG2, A4GALT, IFI30, SH2B1, MGLL, OSMR, CDC25A, UCN2, AFAP1L2, FSIP2, CYBA, FAM110C, ZFP36, TGFB1, RHOJ, RASGRP2, TRIM46, MLPH, ITLN2, OLFML2B, SLC43A3, SYNPO, PLEKHN1, SUN1, VAT1L, CALML3, ELP3, COL9A3, RNASE4, ANKS6, PLEKHA4, MFGE8, S100A8, PTPRF, PRR35, MAFK, OGN, MEF2D, WSB1, PDS5B, PLXNB1, HLA-DRA, CD164L2, NLRP1, CIBAR2, MTSS1, CHRD, C8G, ADAMTS19, CLDN1, FNDC1, VASH1, PTBP3, ATP6V0D1, ASPG, ADGRG1, HAPLN3, TMEM97, ROBO2, TBX15, TNNC2, DSC3, FXYD3, CADM4, C1QBP, SULF1, DENND5B, FDPS, CTSV, MAFB, PLEKHO1, IPO5, LMO4, BRCA1, PCSK5, BNIP3L, AACS, NCAPG, SKI, TTYH2, PFKFB3, ENC1, SLCO4C1, FAXDC2, ASS1, ALX4, NHERF1, NACC1, MASP1, ACKR3, ELOVL5, APBB2, EMX2, IL1RAP, ACSS2, MMP2, NDST3, KDM3A, GRAMD1B, MRPS18B, FGFR1, NTRK3, EFHC1, L3MBTL3, CFAP91, ARRB1, NFU1, KRT79, RASD1, FOXF1, GIGYF1, ANKRD34B, ASF1B, TUFM, DPP7, YKT6, ADNP2, HNRNPU, CHEK1, PXDN, RFC3, SHROOM2, IGF1, PLCB2, MTAP, TRIML2, MCM7, CORO6, RASSF8, TCF24, PLCXD3, CSTA, NABP2, IFI6, JUN, PYCARD, RHCG, ZC3H12A, ATP6V1B1, LOXL3, CARNS1, TM4SF1, PANK3, RGS11, DTL, ELMO1, WDR72, SMS, SEC31B, FRZB, IGSF9B, IL1A, PLSCR5, FBLN5, WNT3, CCDC40, ANXA8L1, CSAD, S100A2, OVOL1, FLRT1, TAGLN, GPR20, TPPP3, RRM2, NR6A1, SPOCK2, DGKH, MOB1A, ALDH1A2, ZC4H2, CPLX1, MUC15, SCNN1G, GMNN, FOXH1, KRR1, PCDHGC5, AICDA, CDH8, EPB41L4A, RAPGEF4, JUNB, FOXL2NB, SPINK1, UTRN, EEF1A2, BOC, FST, RAPGEFL1, PDZD4, KCNC3, ESRRG, DNAH5, ZNF862, SACK1F, IGSF9, CYTH3, HSPD1, CCL2, ARL14, TAGLN3, ACTG2, COL9A2, FAM174B, UBD, TWIST1, EPB41L1, WLS, SLC44A5, GRIK2, MAPKAPK3, TRIM63, BCO2, ARRDC4, PPP3CA, KCNE1, SPAAR, SIX1, CCN2, EBP, NFKB2, UBE2S, NUDT4, POSTN, CD109, FGF20, FH, SPATA18, DSC1, TCF4, SLC12A3, CENPE, KRT19, PDE8A, INHBB, PGLYRP4, GBP6, MMAB, TBC1D4, TMEM132E, TBC1D14, CCDC34, SLC35F3, PHYHD1, CHRNA9, FAM3C, CNN1, LCN2, HECTD2, WFDC5, PRC1, CAMK2N1, ESPL1, NTN1, BIN1, VAV1, AKR1B10, PGGHG, LRRFIP1, ITLN1, FOXL2, POTEF, HES4, CRELD1, UPK1B, PTPRZ1, LDB2, SPRR1B, CEP170B, SCARA5, PCLO, APOA1, ASCC3, FBXO27, AMT, C1QL4, ZAP70, CDCP1, ENO3, SCARB1, MRC2, SLC26A3, ITGB5, IER5, ENTREP1, SLC25A10, PRRT2, RPS6KA3, SERPINB12, ACO1, LHFPL6, VIP, POTEI, HOXC10, ENPEP, MVD, TEK, NECTIN4, TGFBR3, P4HA3, TLCD1, MATN2, SEMA4C, SLC8A1, SLC6A16, KRT40, KCNJ15, MYO1G, CFB, RUFY4, FDCSP, RIN2, AK4, PODXL, CHI3L2, EDN2, NFATC4, SLC13A5, PLEKHG5, HMCN1, TRIM17, NUPR1, FLI1, SOX7, TOP2A, S1PR1, MYCT1, DAPK1, SOCS3, TLR2, TOX3, CXCL5, TNN, ANKRD45, IRF7, ADIPOR2, LYST, SLC25A13, FGFR2, SHOX2, LRRC15, KMO, YPEL1, EEIG2, MYO15B, DCTPP1, IDH1, LEFTY2, MUC12, AQP1, KIAA0232, IGIP, CYP2W1, SIRPA, ALS2CL, FAT2, NANOS2, ESCO2, TNFRSF11B, SYN2, CDC20, MIA, ACP5, RHPN2, THBS2, HES2, LDB1, KCNIP3, IGFBP2, NSDHL, PYM1, KANK1, TAS2R5, CSF1R, CLDN6, CACNB3, PCDH20, KCNE4, MEF2C, KIF5A, FDFT1, RUNX1, FEN1, ADCY6, SNRNP25, HMGCR, E2F5, CCNB2, MAP3K1, EFHB, GJB2, HSPB2, SPRR2D, PHLDB2, NMI, BOP1, KRT23, RGCC, TSPAN13, GPR17, UCHL1, LMO2, SPMIP8, LENG8, SPP1, ADRB1, SDK2, IL1RN, SERPINF1, SYNGR3, SSPN, SRPX, CORO1B, MBD6, DQX1, BMP2K, SHANK2, HPS3, VSTM2L, ANXA1, TUBB2A, AFG3L2, DHTKD1, RAB7B, SH3RF1, LARGE2, MSS51, NR2E1, TRPM6, ARMCX1, RIMS2, GMPS, RBP7, WBP11, CGREF1, PPP1R14C, NTN4, ZNF514, MYH1, SLC7A7, PLP1, ATP9A, CASZ1, ZBTB7C, CAPN6, EZH1, KYNU, MAGEA4, ADGRV1, AMOT, ATP8B1, KRT4, C10orf67, SALL4, AADAC, AIF1L, DHRS3, CRH, GFPT2, DCLK1, ENGASE, DOCK11, PRR13, PLK1, IGFBP7, KRT6B, IFITM2, COL22A1, ATP1B1, EPHB2, EVPL, SYCP2, PRKG1, NCAM2, EPB41L3, KIAA1549L, EVL, DCSTAMP, VANGL2, SCARB2, FEZ1, GLB1L2, PRKCG, PTHLH, LRRC8D, PHLPP2, FN1, CPAMD8, ETS1, HTR7, PSG1, CERKL, FAM9C, GGCT, ST3GAL5, TP63, LMNB2, ZNF814, PLEKHA2, CLDN10, DDX3Y, OLFML1, GRIA3, AJAP1, MYLK, CYP4B1, SLC1A3, BBLN, EFNA3, IFI44L, GPR176, LYAR, FREM2, ATIC, CALHM3, VGLL2, CYP51A1, ZNF25, ARHGAP32, KLF7, KCTD8, CXCL2, FGG, SCNN1B, KIFC1, B3GNT4, FRMD6, GREM1, MYH13, ASZ1, MMP11, LARS2, BEND5, CSGALNACT1, AK1, C1R, SPINK6, IGF2, ARID3B, FAM20C, MAP6, CPNE7, CD83, KRT17, EDNRA, DCX, TMPRSS13, NID2, CLK1, TENM3, PGRMC2, HLA-DPB1, MRPL19, KLF2, ISOC1, AIF1, CD44, MUC3A, RALB, ZMAT1, GABRP, RERG, SERPINE1, ARMC3, PRPF19, FRMD4B, FXYD5, ACAT2, MGAT5B, FBXL8, BLTP3A, ASPN, TEX15, CDHR1, DEFB1, CRIM1, NDUFS1, CACNA1C, TNFRSF25, OTUD1, SKIC8, LSP1, BAK1, CD47, ADIRF, SCD, PBK, LBH, CNGB1, EVPLL, FDX1, PPTC7, PEG10, TRPC4, LIN28A, UQCRFS1, MCHR2, MOCOS, TEAD2, CSNK1A1L, KLF4, DPT, PSORS1C2, SPECC1, PYGL, ACLY, PTGES, GABBR1, NACAD, CIP2A, DCLK2, IL36G, HAND2, PCDHB6, PRKDC, DOCK2, NMU, SLC16A14, CBX5, MCM3, AURKB, VWA5B2, YPEL3, CCDC80, KANK4, ZNF337, MXI1, DVL1, TAGLN2, GRPEL1, CDR2L, PRR11, LGALS12, PPP1R3C, RORA, ITPR3, CPXM2, CES1, CAPN3, THSD7A, BHLHE41, NCAPH, LAPTM5, HK2, SKIL, MXRA5, HLA-DPA1, SULF2, NDRG4, ANGPTL5, PLEK2, PPP3CB, CFH, ARHGEF25, NDRG2, CLCN3, MAF, ADAMTS4, FAM151A, POMC, SZT2, RFX4, INPP1, JAG2, GPATCH2, SGK1, LOXL1, TP53AIP1, CD200, ENO2, OBSCN, COL4A1, RBPJL, GLI2, GATA2, PPP2R2C, AIMP2, INHBA, PIK3CD, KL, STON2, SCYL2, RMI2, ANO1, LRIG3, PLA2G4F, CCND2, PRTG, KLF8, HLX, SIGLEC15, IL17RE, SOX9, MMP13, INSIG1, CYBB, AHNAK2, MEX3B, ENTPD8, PLOD1, STARD4, CPEB1, DAPK2, IL17RD, SPTBN2, PIWIL1, ABCA1, LMX1B, COBLL1, PRAG1, CYP26A1, FSTL3, APEH, PCDHGC4, ZFP36L2, AIFM1, DAPP1, YAP1, LPIN3, ISLR, KCTD11, FOXL1, MATN4, KRT5, PNMT, PCLAF, TNNT2, NDRG1, DAZAP2, SLC35C1, PDE1B, THBS3, CDH13, PABPC1L, NCAPD2, MMP10, DNM3, NKD2, PPM1B, PLEKHA6, ATP12A, ACTA2, LDOC1, EFNA1, XYLT1, PLPP3, EFS, WSCD2, NUDT15, KIRREL1, RHOBTB1, GALNT12, SHC1, SLC16A3, CCDC81, PABIR3, PLLP, SAT1, OTX2, COL6A3, ZMAT3, F10, PCDHB14, RTN1, SOD3, MFAP2, GABRA3, UNC5B, TMEM245, VEPH1, C1S, CD36, GALC, GALNT18, ALDH3B2, NCF4, DNMT1, FMOD, PRR9, CXCL1, HOMER3, PRPH, CEP44, DMTN, SFRP1, GADD45A, FOXO4, NQO1, KCNMB1, P2RY6, NPDC1, ZFHX2, PDLIM7, HMBS, AMY2B, MBNL2, NUP93, CDH3, BIRC5, FADS1, VWA2, COL17A1, HR, SRPX2, PPP1R1B, DOCK4, SLC29A2, LDLR, GFI1, SERTM2, PRKCB, LAMC3, L3MBTL4, ARHGAP18, NPR3, CDH11, DAB2IP, PLEKHG4B, CYP1A1, ABCA12, SPAG17, TMPRSS11E, MYH8, DLG2, ID2, TGFB2, MVK, ELOVL3, CIMAP1B, DTX3, BDH1, CLDN9, RHOBTB2, PCCB, DOK6, CHRDL1, FIBCD1, TBL1X, TKT, SLC31A1, MPZL2, SLC15A3, COL25A1, FOSB, COL6A2, CKM, OTOF, SUSD2, KLHDC8A, TYMP, BDKRB2, HDAC9, TMPRSS15, ELF3, ABI3BP, BRCA2, LOXL2, FYN, ANO8, MXRA8, ACADS, KRTDAP, GDF6, SS18L1, KRT7, LHX9, SMAD7, MICAL2, EFHD1, NUP205, GOT2, DSG1, OC90, HCAR3, RNASEH2A, MYH11, CDC6, LRRN4, FAM162A, LYZ, STX16, GALNT16, PLXDC2, EPAS1, JADE2, FZD7, MYLK3, CHPT1, PRAC1, RTL10, PGP, ZFP2, SGCB, KATNAL1, SOSTDC1, DOK7, TSEN34, CHN2, GDI1, C16orf54, CD9, ISOC2, CDC14B, RHOF, LOX, EGLN3, SATB1, MAML3, TRAF4, ASXL3, SFRP4, RASSF3, WNT2B, RELB, GINS4, CERS3, DLGAP1, STON1, DLG4, PRICKLE2, SSBP3, UGT3A2, C1orf116, ICAM1, KLB, C3orf52, PDLIM5, ADAMTS10, TGM2, MUC1, ART3, PAM, UTP20, DLL1, AGPAT2, ARID3A, FOXN3, ROR1, CRABP1, PIEZO2, UNC93B1, TOPBP1, HOXD10, NMUR1, IGF2BP1, CRYAB, GASK1B, BCL6B, GAPDH, PDZK1IP1, EFR3B, EBF4, LIMS2, SDR9C7, P4HA2, CXCL11, IREB2, ZNF471, NFE2L3, STEAP4, CCK, IL32, NFKBIZ, PTH1R, NRP1, RASIP1, CRIP2, RPUSD3, PI15, MST1, LRRN2, TH, NPC1, PFKFB4, DPYS, HSPA6, VPS33A, GPR173, PGAM5, NR5A2, KLHL17, HAT1, SLC35F5, TRIM24, MTFR2, PAPPA, LYN, PFKP, SLC39A2, PRKAB2, EML4, CAPG, LIF, GINS2, SEMA3E, LAMA4, MMP9, MDGA1, WNT7B, ME2, ALDOC, SMAD3, ABCA13, ANKRD65, MYOM1, ABCA2, SAP130, RASA3, CDCA2, GLIS3, NOL3, MME, ZC3H12C, ACSL3, OCA2, OXTR, RETREG1, IGFBP3, THSD1, ORC1, ARSJ, ACTR3, NCMAP, ELN, TNK2, PTGER2, EPHB3, S100A1, ENOX1, EMP1, PRRX2, KIF4A, FABP3, TXNIP, PLPP2, EML1, PMEPA1, COL7A1, CAMK2D, CUBN, BZW2, NCAM1, NR5A1, TK1, AKR1C1, NPAS4, DUSP9, PLXNA2, ADRA2C, PSG5, TMEM132A, GOLGA8B, MDK, MOK, HPGD, PLXNA3, IFT172, TTYH1, CTTNBP2, SLITRK6, TRIB3, CNTNAP1, L3MBTL1, NFASC, ARC, KIF26B, BAHCC1, GART, FOXS1, SPI1, MAPK8IP3, HEG1, CSMD3, ILDR2, A2M, ZNF692, CNDP2, CDCA5, NEUROD1, RTN4R, TNC, ARSI, HBE1, NLRC5, CTSZ, SACK1C, STK10, COL13A1, LGALS3, MAGEA10, PTPRB, COL16A1, KRT6A, KCNH3, ALDH1A1, MTHFD2, KRT8, ME1, RAB33A, TRIM55, LRP2, DOK4, TCF19, TAFA3, MAGEA3, IL2RB, LASP1, UBXN10, NPIPB3, LYPD3, PPFIA4, LDHB, ASPNAT, DPH6, SMARCB1, KCNK6, HMGCS1, SERPINB13, KCNQ2, FBXO8, ADAM19, STK26, TMEFF2, MCAM, APLP1, RXFP1, SPSB4, IGF2BP2, IGDCC3, PIGS, FASN, OSBPL1A, SLC6A6, GSDMC, ADCY7, YBX2, MAPT, P2RX7, GPR158, TSPAN1, ATP8A1, MRFAP1, EPPK1, DEFB132, FGF9, ABCA3, NCKAP1L, CXCL10, TOR3A, NFATC1, NOX5, KDR, CLDN11, VASN, ANGPTL4, DBI, TM4SF18, MEGF10, FRMD5, CCDC184, FILIP1L, SACS, PRRX1, RGS6, LAMC2, PRNP, BGN, CPEB2, USP1, SLPI, RGL2, CRAMP1, NEURL1, ATP10A, RPL10L, PPP1R13L, GPR132, QPRT
Column: 41598_2021_83662_MOESM4_ESM.xlsx-Sheet1-Table_S3_Organoids_vs_PDXs_in_early_passages
Caption: Supplementary Information 4

Paper: PMC7907272 (part 1 of 2)
